Gene lists read by software from the paper's tables and supplementary files (Rummagene). Names were converted to human gene symbols, whatever the organism studied; row order is not kept.

Genes (287): ABI1 ABI2 ABL1 ABL2 ABLIM3 ADAM17 ADD3 ADGRG6 AEBP2 AFDN AFTPH AJUBA AMPD2 AMPD3 ANAPC1 ANLN ANXA1 APOE ARAF ARFGAP2 ARFGEF2 ARHGAP29 ARHGAP35 ARHGEF7 ARK2N ARMC1 ARVCF BAD BAIAP2L1 BBX BCKDHB BCL9 BCL9L BOD1L1 BOK BSDC1 C17orf75 C2CD5 CABLES1 CALD1 CAMK2G CAMKK2 CASKIN2 CAV1 CBX3 CBX5 CCM2 CCNL1 CD2AP CDC25B CDC42BPA CDK16 CDK17 CDK18 CDK3 CDK5 CDK7 CDKN2AIP CERT1 CLIP2 CLTA COBL COPA COPB2 CREB1 CRK CRTC2 CRTC3 CSNK2A1 CSRP1 CTTN DBN1 DDX19B DIDO1 DLAT DMXL1 DMXL2 DNM1 DNPH1 DTL DUSP6 DUSP7 DYNC1LI1 EEF1B2 EEF2K EFNB3 EGFR EIF3A EIF3B EIF3J EIF4B EIF4E EIF4EBP1 EIF4ENIF1 EIF4G1 EIF4G2 EIF4G3 ENSA EPN1 EPS15 EPS8 ERF ERRFI1 EVI5 F11R FCHO2 FIP1L1 FNBP1 FOXK1 FUNDC2 G3BP1 GAB1 GAB2 GIT1 GOLGA4 GPRC5C GRIPAP1 GTF2B GTF2E1 GTF2I HECA HNRNPD HOOK3 IER3 INO80B INTS6 IRS1 ITPR3 JMJD1C KAT6B KAT7 KHDRBS1 KIF1B KIFAP3 KIRREL1 KLC2 KPNA2 KPNB1 KRT18 KRT20 KRT8 LARP7 LIMA1 LMNB2 LMO7 LRRFIP1 LSM14A LUZP1 MAP3K5 MAP4K2 MAP4K5 MCRIP2 MEF2A MICALL1 MPZL1 MRE11 MTOR MYBBP1A NBEAL2 NCOA3 NEDD1 NEDD9 NFIA NFIB NOD2 NPM1 NUCLEOLIN NUMB NUP107 NUP133 NUP153 NUP214 NUP35 NUP88 NUP98 OCLN OSBPL10 P2RY2 PABPC1 PACSIN3 PAG1 PAK1 PAK2 PAK3 PARG PCIF1 PDHA1 PDK2 PFKFB3 PIH1D1 PIK3C2B PLEC PLEKHA5 PLEKHF2 PLXNA2 PPFIA1 PPP1R13L PRKCD PRKD1 PTPN12 PTPN14 PTPN23 PUM2 PXN RACK1 RAF1 RAN RBBP6 RBM7 RCC1 RHBDF2 RIN1 RIOK1 RPL34 RPS21 RPS27A RPS6 RPS6KA1 RPS6KA2 RPS6KA4 RPS6KA5 RPS6KB1 RTCB RTKN S100A11 SAMD4A SASH1 SEC16A SGTA SH3GL2 SHC1 SIRT1 SLC12A6 SLC38A1 SLC4A10 SLC4A7 SNX17 SNX2 SNX5 SORBS1 SPAG1 SPRY2 SRSF6 STIM1 STIM2 STK24 STK32C STMN1 SYNJ1 TAB3 TACC2 TAF9 TBC1D10B TBC1D15 TBX2 TJP1 TOP2B TP53BP1 TP53BP2 TPD52L2 TPR TRADD TRAF2 TRAFD1 TRERF1 TRIM28 TSC2 TWF1 UBAP2L UBE4B UBR5 ULK1 VAPB VCL VSIR WDR13 WDR47 WNK1 YBX1 YTHDF2 YWHAB YWHAG ZC3H11A ZC3H7B ZMYND8 ZNF207 ZNRF2
Column: 1471-2105-11-351-S3.XLS-Significant_networks_sorafenib-Gene_Names
Caption: Another example in Figure 4 depicts a subnetwork centring the tumour suppressor p5**3**  Additional file 3List of extracted proteins from sorafenib data. This Excel file contains a list of all proteins that are part of a significantly regulated subnetwork extracted from the sorafenib mode of action data, along with their Uniprot accession numbers, combined z-scores and subnetwork affiliation  Click here for file

Paper: PMC2914729
